Gene lists read by software from the paper's tables and supplementary files (Rummagene). Names were converted to human gene symbols, whatever the organism studied; row order is not kept.

Genes (5): SP4, SP5, SP3, SP1, SP2
Column: 167_2022_7074_MOESM1_ESM.docx-10-Abbreviation
Caption: Supplementary file1 (DOCX 126 KB)

Paper: PMC10050051
